Gene lists read by software from the paper's tables and supplementary files (Rummagene). Names were converted to human gene symbols, whatever the organism studied; row order is not kept.

Genes (11): IL10 IL13 IL15 IL17A IL22 IL27 IL31 IL4 IL5 IL7 IL9
Column: ALL-75-953-s005.docx-2-Table_S3_Cytokines_and_chemokines_that_remained_undetectable_in_BALF_in_all_groups_with_detection_limits
Caption: described in the supplemental section. Baseline patient characteristics were similar across treatment groups (Table **S1**)  Click here for additional data file

Paper: PMC7216929
